Paper: PMC2647799
Source: Rummagene, which extracts columns of genes from supplementary tables. Genes are given as human symbols even where the study used another organism, and not in the table's order.

Column: pone.0004424.s001.xls-Sheet4-Unnamed_1
Caption: motor could be detected by this approach as lysosome-associated motor proteins (Table 1 and **Dataset S1**)  Motor proteins associated with lysosomes in MCF-7-deltaN-ErbB2 compared to control MCF-7 cells as quantified by SILAC mass spectrometry.(1.32 MB XLS)  Click here for additional data file
Genes (990): ARF4, COX5B, EIF3D, ECH1, RFC3, YME1L1, PSMC6, S100A16, RAB7A, RAB14, ACBD5, GLG1, PRDX4, KRT80, ATP5ME, SRPK1, VDAC3, SLC25A6, PFN1, HDLBP, LAMTOR3, LAMC1, YWHAQ, H1-4, EIF3I, ATP5MF, ATP5PD, NCEH1, CCT2, SF3A1, AIMP2, DDX5, SEC63, AGR2, DSP, FARSB, SLC25A1, ERP44, RAB13, DNAJC9, SLC25A11, IPO4, WDR5, SERPINC1, YKT6, DYNLRB2, HNRNPH3, APMAP, DOCK6, SUPV3L1, STXBP3, PCBP1, GCSH, EPRS1, PGAM2, SAMM50, UBE2D2, SLC7A5, DDX41, SNRPD3, CEMIP, SPINT2, OLA1, H2BC12L, PLS3, SEC23B, RAB5B, NONO, VDAC2, NAP1L1, PCMT1, RPL4, VAMP7, ERMP1, AFG3L2, OPA1, DIP2B, UGGT1, POR, CARM1, RALA, TRIM28, VAPB, SNRPE, RPL3, TMCO1, GALNS, GSTK1, CSNK2A1, TCP1, NDUFA8, VTA1, ATP1B1, SNU13, TTN, EIF3A, PRXL2A, RPL38, BUD31, NDUFS1, MRPS23, PSME1, RPL35A, ERH, CTNNB1, SLC25A13, ETFA, DHX15, NUCB2, KPNB1, ATP5MG, EMC6, RUVBL2, RAP1B, SBDS, H2AC12, HSPA1B, GPI, MTCH2, TRIM4, TPM3, H1-0, UBR4, CKAP4, OGDH, LRPAP1, PCBP2, TNPO1, KRAS, DECR1, TUBB, EEF1A1, LRBA, SNRNP40, UNC45A, VAT1, RPL5, CKAP5, RPS14, EIF3M, NPC1, IPO5, COPG1, BANF1, GOLGB1, DERL1, VDAC1, SAMTOR, CAMK2D, LXN, LETM1, PPIA, GAA, NSF, CPT1A, ALDH18A1, ILF3, SEC23A, HSD17B4, UQCR10, GLUD1, NDUFV1, BCAM, ATP6V1C1, DDX1, ASPH, USO1, LRPPRC, CDK2, EPHX1, PCYOX1, MESD, SMU1, ATP5PO, PRDX2, NUP210, TARS1, SHMT2, ABCE1, CTNND1, SGPL1, SELENOI, SLC7A2, LAMP1, RPS15A, SF3B2, EIF2AK2, TUBA1B, ATP1B3, CD55, DDX46, AK2, RPL10, FH, TAF15, ALDOA, NDUFB9, ACTR3, RNH1, CAPNS1, TCEA3, VCL, MTDH, SLC3A2, RPS29, SCARB2, NNT, EIF2B5, PDIA5, BCAP31, NDUFA9, DNAJC13, FUCA1, IQCE, RPS16, SLC7A1, BZW2, PYCR2, SLC25A4, HRAS, RHOG, MT-CO2, PPP1CC, CLIC1, CUL3, MOB1A, TUFM, PGRMC2, CAPRIN1, TOP2B, USP39, MYO1C, AP2A1, KRT74, RPN1, EIF4G2, CCT3, PNPT1, PHGDH, TTC3, RPS4X, F11R, RAB5A, SNRPG, DYNLT1, RPS19, DKC1, LSS, SSR1, SPR, RAC1, NDUFB4, LDHA, H2BC21, OAT, XRCC6, PKM, GLB1, GNAS, HSPB1, HMGB1, ARPC3, ATP5F1D, SF3A3, AKAP13, TXLNA, SNRPD2, IARS2, KIF5B, CCT7, ECHS1, SLC25A24, BAIAP2, HNRNPL, SCFD1, RPS8, UPF1, TOMM22, PPFIBP1, ECI1, RPL8, LRRC40, KHDRBS1, MYH9, ATP2B1, PDCD6IP, ARHGAP26, RPL14, ALYREF, U2AF2, DARS1, ARL8B, DHCR24, ITGB1, TOR1AIP1, HUWE1, GNAI2, EIF4A2, LMAN2, IDH2, COX5A, DNASE2, H3-7, HNRNPD, SNRPA1, EIF2S1, HTATIP2, LGALS3, PHF5A, MRPL40, TACSTD2, BTF3L4, RPS13, PABPC1, UBE2K, NOP56, TOMM40, HEXA, RHOC, MDH2, PPP1CA, BSG, ARL6IP1, PTRH2, PSMC1, STT3A, SCP2, ARF3, RPS10, SERPINH1, MOV10, GNG5, MACROH2A1, STOM, GPX4, NBEA, ALDOC, TLN1, BZW1, TMA16, RAB21, HEXB, SRP14, MSH2, SPTBN2, PPIL3, PRDX3, IARS1, STOML2, SMC2, CHD4, ECPAS, ARFGAP1, TTF2, ECI2, RUVBL1, H1-10, UQCRFS1, RPL19, RPL13, IGSF3, EFTUD2, NAGA, H2AC6, TMEM205, TSLIG3A, LAMTOR5, MYDGF, PTEN, LAMA5, NMT1, LYPLA1, HACD2, NRAS, H4C15, COXFA4, SNRPB, ATP6V0D1, PSMG1, HNRNPAB, HSPA9, CFL1, CBX5, AGRN, RPL24, SFXN1, PABPC4, NUDT21, NIPSNAP1, YEATS2, SLC25A3, DNAJC10, SLC27A4, ACTA1, HYOU1, TPI1, APLP2, RPL30, SSR4, H1-5, RFC2, COPB1, YWHAG, H3C13, GPD2, GALNT7, RPL35, UQCRC1, HDGF, RAB3GAP2, FUT8, PRMT3, APOB, RPS3A, HNRNPR, HADH, TM9SF4, UQCRB, EEF1B2, RPL22, ESYT1, COX6B1, CTNNA1, EIF4A1, TMED7, DCTN1, RBM39, CIB1, MRPL57, SEC61G, MYO1D, DNAJC2, ALDH3A2, MRTO4, EEF2, IKBIP, ATP11A, ELAVL1, SAR1A, FIS1, HMGB2, P4HA1, EIF5B, MREG, REEP5, SSR3, RPL13A, CERS2, EIF3F, PPIC, GOT2, MOGS, CHID1, COX7A2, SRPRB, COX4I1, RAB18, HNRNPU, AP3M2, LAMB2, SFPQ, DHX9, RACK1, EIF3E, RPL27, RAP2C, PDCD6, DIAPH1, XPO1, APEX1, TECR, DRG2, SLC25A5, BTF3, CCT8, KHSRP, HSD17B12, RARS1, COPE, AACS, CYC1, CPSF6, RPL10A, PSME2, BPNT1, ACO2, SSR2, RAP1A, RPSA, GAR1, DNAJA1, DOCK5, RPL23, RPS11, B4GALNT4, IPO9, TXN, PDXDC1, EIF2S2, SEC24D, ANP32B, AHSA1, SNRPA, DDB1, RAB1A, PARP1, CSE1L, GALNT3, NME2, EIF3K, KYAT3, RAB11B, EIF3CL, RPS9, SSBP1, RRAS2, TOP1, LRRC18, ERP29, JMJD6, EMC2, KARS1, PIGS, ARF6, FLOT2, GNL1, UNC13C, MRPS9, TXLNG, SND1, RPL12, PA2G4, HSPE1, CTSB, ATP2A2, NACA, RPLP1, TIMM17A, ARL1, SLC1A5, CAMSAP1, ARL8A, TAMM41, PRKAG1, TRIP13, FIGNL1, FOCAD, HNRNPM, HSPA14, RPL18A, CCDC112, NSDHL, UQCRC2, SNRPB2, ERO1A, EIF3L, NDUFA5, GAPDH, RPS23, TMED9, CCDC47, COPB2, VARS1, MAGOHB, FAU, P4HB, NOP10, RAB6A, DLAT, ATP1A1, SF3B6, GBA1, MAP2K2, RPL26, SPCS3, SUB1, PLIN3, TXNDC5, EEF1A2, FSIP2, ARL3, CYB5B, SMC3, SEC61B, CAND1, IPO7, SMC1B, CS, ATP6V1A, EIF2S3, KRT10, ANO6, COPZ1, RPS7, PIP4P1, SRP72, LAMTOR1, EIF4A3, COX6C, RECQL, HDHD5, DNAJC19, ABHD11, EIF3B, RPLP0, FKBP3, TMX4, PHEX, RTCB, PRPF19, EXOC5, ATP2C1, AIFM1, LMAN1, RAB3A, CAPZA2, ILF2, YWHAB, RFC4, ATP5IF1, DPY19L1, TUBA1C, ATG4A, COX7A2L, FAM91A1, CDC42, GATAD2A, TPD52L2, MANF, CYFIP1, MMS19, EPPK1, PPIB, PHB1, VPS35, PSAP, RPS25, HNRNPC, NIBAN2, GNB2, EIF5, UMPS, AP3S1, ATP6V1E1, RPS24, SEC24C, HACD3, NCKAP1, RSU1, RDX, LPCAT1, PPP2R1A, AP3B1, SMC4, EMC7, PHB2, ATP5PB, ATG3, EGFR, LPGAT1, SETD3, UFM1, MYO1B, MTLN, NUCLEOLIN, NUCKS1, RAB10, CAPZB, SDHD, SDHB, HSD17B10, ENO1, NUP93, ACTR1A, SPAG17, XPO5, BUB3, RAB8A, RAB5C, MRPL11, GLA, HNRNPK, MYH10, CCT6A, TMED4, CANX, MT-ATP6, TMEM43, MACF1, ACADVL, AIMP1, ERLIN2, SLC2A1, PTGES2, HMOX2, TNPO3, GTF2F2, TACO1, RHOT2, SNRNP70, PUF60, ZMPSTE24, SEC61A1, KRT2, CYB5R3, PGRMC1, TMTC3, EEF1E1, COPG2, RPN2, NCSTN, PDIA6, NDUFA6, ACSL3, MYCBP2, RAB2A, TPD52L1, TOMM70, PSMA5, CHCHD3, GET3, SSRP1, ACTR2, PDHB, SYNE2, TMEM214, UBE2M, DHCR7, DNAJB11, CNOT1, FN1, TPT1, EEF1G, MON2, NAGLU, ATP2A3, EIF5A, EEF1D, AP3D1, ABCA13, MTHFD1, ACAT1, TXNDC12, AP3M1, DNAJC8, ATAD3A, PRDX1, HIBADH, EIF2B4, PTBP1, RSL1D1, CRABP2, HEATR6, SF3B5, MAGOH, MTTP, FLOT1, TUBB4B, RAP2B, SH3GLB2, RTRAF, RPL9, DSTN, TSN, ARPC4, EBP, IDH3A, EPHA2, HNRNPDL, PEDS1-UBE2V1, FKBP11, ATXN10, ABCF1, IK, MSI2, CCT4, PGK1, CD59, UFL1, IGF2R, KPNA1, H2AZ2, YARS1, CAT, ASAH1, TIMM50, CD9, RPS3, RTN1, TM9SF3, EIF2B2, PSMD13, U2AF1, SNRPF, CAPN1, RAB1B, TIMM9, RPLP2, TOP2A, SUPT16H, AP1B1, CHMP1A, ANXA11, CDK5RAP3, CALM2, DNM1L, EMC1, IGSF1, HNRNPH1, ITGAV, NKIRAS2, ERLIN1, TRAP1, VBP1, CYB5A, OSTC, TRIP11, PKP3, AP1G1, KTN1, STT3B, FUCA2, AGK, TMED1, GALNT6, RPL36AL, ETFB, NPM1, SRRT, VAPA, RPL7A, HNRNPA2B1, EZR, NHP2, BDP1, DNAJC17, SLC4A7, DDX21, PRKCSH, SNRPC, GGH, MYL6B, SERBP1, EIF2B1, MRPL12, SAR1B, VKORC1L1, MLEC, RAN, H2AC21, PPP1CB, PGLS, HMGB3, CALR, PICALM, PSMB3, EWSR1, YWHAE, RAB9A, STARD10, MAN1A2, MATR3, DNM2, NDUFA12, MIA3, AP2B1, CACYBP, S100A11, CD47, ERBB2, COPA, CKMT1A, IMMT, GNB1, DNAJB1, SRPRA, TIGAR, TFRC, CHMP1B, CTSA, RPL32, SDHA, RPL7, RPS12, TMX1, CCT5, KIF5C, GNAL, SRSF2, TPD52, CAPZA1, RFC5, LARP4, GDI2, YWHAH, UBA52, VCP, ANXA2, AP2M1, YWHAZ, SEC22B, RPS27A, OLFM3, HIRA, DNAJA2, AGL, VPS45, TMPO, MYO6, RAB22A, LRRC59, PTPRF, SMARCA2, EPB41L5, RPAP3, NDUFS3, RNF17, MCM5, HP1BP3, BTAF1, DNAAF5, RPL31, RAB8B, RALY, RPL11, ACP2, EIF3H, GIT1, RPL18, EPCAM, HADHB, GAPVD1, S100A10, RTN3, ANXA7, NCBP1, FAF2, LYPLA2, RPS2, TMBIM6, STAT3, TMED10, LONP1, BDH1, RHOA, HM13, SHOC2, RCC2, SYNCRIP, GNAI3, DRG1, SF3B1, CNGA2, RPS6, CISD2, MSH6, NAPA, CTSD, RPS5, JUP, RTN4, RRBP1, MTX1, RALB, DDX6, RPS20, ITGA2, GLRX3, AHSG, ACTN1, UBE2N, DOCK9, POFUT1, DDOST, G6PD, ATP5F1C, ATP5MK, SAP18, LARS1, DPM1, SCAMP1, PCK2, RPS17, S100A14, TAGLN2, MGST1, NOMO1, SUMF2, FUS, PTPN6
